Paper: PMC7744520
Gene lists read by software from the paper's tables and supplementary files (Rummagene). Names were converted to human gene symbols, whatever the organism studied; row order is not kept.

Column: 41598_2020_79177_MOESM1_ESM.docx-1-Unnamed_0
Caption: three hundred and thirty-seven patients were analyzed. Sample features are shown in Supplementary Table **S1**  Supplementary Information
Genes (10): ALB ARID1A AXIN1 BAP1 CTNNB1 KMT2D LRP1B PCLO PRKDC TP53

Column: 41598_2020_79177_MOESM1_ESM.docx-2-Unnamed_0
Caption: three hundred and thirty-seven patients were analyzed. Sample features are shown in Supplementary Table **S1**  Supplementary Information
Genes (10): ARNT CKS1B EXT1 LMNA MCL1 MUC1 MYC RIT1 TPM3 YY1AP1
